Paper: PMC10817929
Gene lists read by software from the paper's tables and supplementary files (Rummagene). Names were converted to human gene symbols, whatever the organism studied; row order is not kept.

Column: 42003_2024_5826_MOESM5_ESM.xlsx-Supplementary_Data_2_1-Unnamed_6
Genes (200): AADAC, AGR2, AGR3, ALDOA, AP2M1, APOC1, APOE, AREG, ARHGDIB, ATF3, ATP5F1E, ATP5MC2, ATP5ME, ATP5MF, ATP5MJ, ATP6V0C, B2M, BEX3, BST2, BTG1, C3, CAPS, CAPSL, CCL2, CCL4, CCL4L2, CCL5, CCN1, CD2, CD24, CD3D, CD3E, CD52, CD7, CD74, CD8A, CDKN1C, CEBPD, CETN2, CFAP144, CFAP276, CFAP90, CIMAP1B, CIMAP3, CIMIP1, CKS2, CLU, CNPY3, COL1A1, COL1A2, CORO1A, CP, CREM, CRISP3, CTSW, CXCL1, CXCL13, CXCL17, CXCL2, CXCL3, CXCL8, CXCR4, CYP11A1, DAPL1, DHCR24, DIRAS3, DNAJB1, EEF1G, ELOB, EMP1, FDX1, FN1, FOSB, FTH1, FTL, GJA1, GNLY, GSTA1, GZMA, GZMB, HES1, HES4, HLA-B, HMGA1, HOATZ, HSD11B1, HSD3B2, HSP90AA1, HSP90B1, HSPA1A, HSPA1B, HSPD1, HSPH1, IFI27, IFITM1, IGFBP5, IL32, IMMP2L, INTS6, ITGB8, ITPR2, JUN, JUND, KIAA1217, KLHDC3, KLK6, LAMC1, LCN2, LINGO1, LRMDA, LSM2, LSP1, LUC7L3, LY6E, MAL2, MAML2, MATR3, MDK, MEA1, MGST1, MMP7, MRO, MT2A, MTCH1, MUC1, MUC16, NCOR2, NDUFB9, NFKBIZ, NKG7, NME2, NPC2, NR4A1, NREP, PABPC1, PCSK1N, PIERCE1, PLAAT4, PLCB1, PLEKHB2, PPP1R14B, PPP1R15A, PRF1, PTPRC, PTPRK, RAB13, RAC2, RACK1, RARRES1, RARRES2, RASGEF1B, RBM25, RDX, RGS1, RHEX, RNASE1, RNASEK, RPL17, RPL35A, RPL36A, RPL7, RPL7A, RSPH1, S100A1, S100A16, S100A2, S100A4, S100A6, SASH1, SCARB1, SFN, SIK3, SLC26A3, SLC34A2, SNRPE, SNTN, SPARC, SPMIP6, SRGN, STAR, STMN1, SYNE2, TACSTD2, TAGLN, TFF3, TIMP1, TM4SF1, TMEM190, TMEM238, TPI1, TPPP3, TSHZ2, TUBB, UBE2S, URI1, USP39, VIM, WFDC2, YWHAE, ZFP36

Column: 42003_2024_5826_MOESM6_ESM.xlsx-Supplementary_Data_3_1-Supplementary_Data_S3_1
Genes (8): CTLA4, CXCL13, HAVCR2, LAG3, PDCD1, TIGIT, TNFRSF9, TOX

Column: 42003_2024_5826_MOESM6_ESM.xlsx-Supplementary_Data_3_2-Supplementary_Data_3_2
Genes (8): CD28, FOXP3, FUT7, IL2RG, PLA2G2D, TGFB1, TOX, USP44

Column: 42003_2024_5826_MOESM8_ESM.xlsx-Supplementary_Data_5_1-Unnamed_2
Genes (72): AGRN, ALCAM, ANGPTL1, ANGPTL2, ANGPTL4, APP, CADM1, CD22, CD46, CD99, CLEC2B, COL1A1, COL1A2, COL4A1, COL4A2, COL4A5, COL6A1, COL6A2, COL6A3, COMP, CXCL12, DLK1, FGF2, FGF7, FN1, GAS6, GDF11, GRN, HGF, HLA-A, HLA-B, HLA-C, HLA-E, HLA-F, HSPG2, ICAM1, IGF1, IGF2, INHBA, JAG1, JAM2, JAM3, LAMA1, LAMA2, LAMA4, LAMA5, LAMB1, LAMB2, LAMC1, MDK, MIF, MPZL1, NAMPT, NCAM1, NECTIN2, NECTIN3, POSTN, PROS1, PTN, RARRES2, SEMA3C, SEMA5A, SEMA7A, SPP1, TGFB1, THBS1, THBS2, TNFSF12, TNXB, WNT2, WNT2B, WNT5A

Column: 42003_2024_5826_MOESM8_ESM.xlsx-Supplementary_Data_5_1-Unnamed_3
Genes (48): AXL, CADM1, CD44, CD47, CD6, CD74, CD8A, CD8B, CD99, CD99L2, CDH11, CMKLR2, CXCR4, DAG1, F11R, FGFR1, FGFR2, FZD3, FZD4, FZD5, FZD6, FZD7, IGF1R, IGF2R, INSR, ITGAL, JAG1, KLRB1, LRP1, MCAM, MET, MPZL1, NECTIN2, NOTCH2, NOTCH3, NUCLEOLIN, PLXNA1, PLXNA3, PTPRC, PVR, SDC1, SDC2, SDC3, SDC4, SORT1, SPN, TIGIT, TNFRSF12A

Column: 42003_2024_5826_MOESM8_ESM.xlsx-Supplementary_Data_5_2-Unnamed_2
Genes (64): ALCAM, APP, CD22, CD69, CD86, CD99, CDH1, CLEC2B, CLEC2D, COL1A1, COL1A2, COL4A1, COL4A2, COL4A5, COL6A1, COL6A2, COL6A3, COL9A2, COMP, CXCL10, CXCL12, CXCL13, CXCL16, CXCL9, F11R, FN1, HLA-A, HLA-B, HLA-C, HLA-E, HLA-F, ICAM1, ICAM2, LAMA1, LAMA2, LAMA3, LAMA4, LAMA5, LAMB1, LAMB2, LAMB3, LAMC1, LAMC2, LAMC3, LCK, LGALS9, MDK, MIF, NECTIN1, NECTIN2, NECTIN3, PTN, PVR, RETN, SELE, SEMA7A, SIGLEC1, SPP1, THBS1, THBS2, THBS3, THBS4, TNF, TNFSF14

Column: 42003_2024_5826_MOESM8_ESM.xlsx-Supplementary_Data_5_2-Unnamed_3
Genes (23): CAP1, CD44, CD47, CD6, CD74, CD8A, CD8B, CD96, CD99, CTLA4, CXCR3, CXCR4, CXCR6, GLG1, HAVCR2, ITGAL, KLRB1, NUCLEOLIN, PTPRC, SPN, TIGIT, TNFRSF14, TNFRSF1B

Column: 42003_2024_5826_MOESM8_ESM.xlsx-Supplementary_Data_5_2-Unnamed_8
Genes (17): ALCAM, APP, CD22, CD86, CD99, CDH1, F11R, FN1, LCK, MIF, PTN, PVR, SELE, SPP1, THBS1, TNF, TNFSF14
